Paper: PMC11543031
Source: Rummagene, which extracts columns of genes from supplementary tables. Genes are given as human symbols even where the study used another organism, and not in the table's order.

Column: tcr-13-10-5649.nxml-Table_3-Chemokine
Genes (16): ACKR3, ACKR4, CCR10, CCR2, CCR3, CCR4, CCR5, CCR6, CCR7, CCR8, CCR9, CXCR2, CXCR3, CXCR4, CXCR5, CXCR6
